Paper: PMC12220030
Source: Rummagene, which extracts columns of genes from supplementary tables. Genes are given as human symbols even where the study used another organism, and not in the table's order.

Column: 12967_2025_6661_MOESM1_ESM.docx-0-Primary_antibody
Genes (6): NVL MYLK COL1A1 NHP2 DPP4 MSMB

Column: 12967_2025_6661_MOESM1_ESM.docx-2-MDPGs; 12967_2025_6661_MOESM1_ESM.docx-3-MDPGs
Genes (33): NHP2 AOX1 CDC42EP5 ZNF185 MYLK ACP3 REXO2 TSPAN1 MSMB LCN2 PAGE4 C1QC HSPB8 RDH11 DPP4 NVL PARM1 ACTG2 SLC2A4 ALDH1A2 EIF4A1 SYNM CRIP2 PAQR6 COL1A1 AZGP1 OGT HSPB6 CHRM1 MT1G PGM5 SLC22A3 CYP27A1
